Source: Rummagene, which extracts columns of genes from supplementary tables. Genes are given as human symbols even where the study used another organism, and not in the table's order.

Genes (315): UBR1 ADGRL2 ROCK2 HNMT ZC3H11A YTHDF3 YTHDC1 SOX21 RUSC1 ZNF143 PDLIM3 FOXQ1 TMTC2 H3-5 PPA2 IFT88 TM9SF3 TMEM183A YES1 PGAM5 DHRS9 PUS10 TMF1 KIF3B STIMATE SUZ12 TLE3 ASB13 GPRC5C RBPJ PANK2 ATP6V1C2 BCAR3 TMX1 MECR PPCS FAM89A KPNA6 MPZL1 TUBA3D WDR24 STAMBPL1 RANBP6 TAGLN2 FBXW7 CTSO PON3 ALDH3A1 PRCC TNPO1 LGR4 SLC41A1 FGB DIP2A MET KCNS3 SGK1 KLHDC8B LETM1 RHOBTB1 INTS8 CLSTN1 ATP2B1 TWSG1 OSBPL11 ZNF274 PDE12 UGT2B15 KIAA0319L NBPF11 MAN2B2 MAFF ROCK1 KPNA3 ABHD17B ADAT3 TSPAN1 KMT2C HIF1A LACC1 BTD IER3 TMEM185A UBQLN2 ISM1 VPS37B CXADR SMPD1 COPS2 B3GLCT KLHL8 B3GALNT2 KDM5B ST13 PLCL2 ZNF281 SPRTN POLR3G GM2A RAET1G TGFBR3 GALNT1 SGMS1 UGT2B11 GUCY1A1 ZNF286A LRRFIP2 SLC15A4 TPST2 BFSP2 TINF2 FOXP1 FBXO22 IGF1R RIDA PARM1 ASPH CALM2 EIF4A2 NCOR1 SS18 TRIR ZNF654 MEIS2 GLMP NOTCH2 CXCL12 GNPTG RALGAPA1 GAREM1 ABCC5 MYO10 MFHAS1 NBPF9 DEFB1 TMSB4X ATL2 GAS2L2 NAA20 KIAA0232 CPEB4 NECTIN2 UCN2 CAB39L ELMO2 PKD2 CAPZB FOXJ3 ZNF20 PPP1R2 TUSC3 RAP2C SNRNP35 GSKIP CCNG1 CDK8 FAM43A CBX2 NAA50 TSPYL1 SEPTIN9 ICMT C12orf43 PNRC1 ENPP1 DPY19L1 NUFIP2 PAPOLA LAMA3 MEIS1 PICALM NCALD SNX16 FAS AMD1 DTX2 MEF2A HIPK2 GGA2 SRPK2 TMEM50A GOLM1 HOXC4 CCN5 ANTXR2 CTNNB1 NOX4 CCDC88C TFPI2 PRKAG2 ZNF669 NAT1 CDC14B UBE2G1 FHDC1 IQUB UGT2B7 RAC3 KCTD6 HGD NOP56 DGAT1 SIRT7 NEK6 RSF1 IL17RA SYTL2 LONP2 CXXC4 MCTP1 CAPN8 WASL SERF1A CDC42 TMEM14A SIGLEC1 TAX1BP1 EIF2B4 CNNM3 EED TRAF5 SPRY4 PCYOX1 SEC14L1 KLF4 PIP4K2A CANT1 NAPG TBCC SCGB2A1 SLC22A23 CERT1 CLIC1 UGT2B17 ABCG1 BLVRA SLITRK6 AKAP11 UBE2E3 YWHAH PIP CNNM4 YPEL5 MAFB TRPS1 PICK1 TUBB8 CHKB MAX AGPAT3 APLP2 UGT2B10 TNRC6A NTS NCOA3 PHIP EEIG1 HPCAL1 SLC6A6 FEM1B GRINA PRRC2C CNKSR3 SEC16A SPSB1 ZRANB2 ADSS2 ADD3 AKIRIN2 C1GALT1 DCPH1 ATP2C1 RHOT2 RYK STAU1 SSBP3 HBP1 EIF3B HS6ST2 AKIRIN1 DUSP5 CAP1 PTEN DOCK9 NAA16 DGKE CXCL8 ST3GAL6 CLASP2 GBX2 RNF148 SDC2 GPAT4 FADS2 ZFYVE1 SLC39A6 GREB1 GTF2A1 LAMTOR2 MARCHF7 PLD1 PERP SLC4A11 CHSY3 CXCL17 SH3RF1 FAXDC2 BAZ1A DAB2IP CSNK2A1 DSP OLFML3 GRIP1 BTBD3 MARS2
Column: 13058_2020_1359_MOESM4_ESM.xlsx-siATF2_MvsT_UpR_genes-Symbol
Caption: To identify genes regulated by ATF**2**  Additional file 4: Supplementary file 2. siATF2 MvsT_DE Genes and Pathway analysis

Genes (340): ELOVL6 SNAPC2 EFEMP1 REEP2 PRR3 PARP4 CHRNA9 TIMM10 HENMT1 OSBPL7 CEP192 TMEM131L FSTL1 TGFB1I1 DLX2 SAXO6 TBCK CIART SOX18 KRTAP4-3 KRT86 ZW10 PRKDC VEGFA CDKN2B ITGAV WDR83 IFT56 FGD1 PSEN2 POGZ RND3 CNGA1 AASS ZC2HC1C DNM3 AARSD1 BEGAIN SUPT3H FAM50B MTERF1 ANXA2 SNORC PARP3 LAS1L DPAGT1 IMMP2L HSPA9 PEX10 SMC2 TRMT13 KCNG1 SINHCAF PRKX THOC1 U2AF1L4 RPSA ZBTB24 TCHHL1 EPHA4 CCNO CA11 ARHGAP20 SPOCD1 HADHA ZMYND15 SNTB1 GPR34 GCHFR ONECUT2 PLEKHA7 TIA1 RXYLT1 ABCE1 FRAS1 CCDC28A CHCHD4 AGMAT HNRNPUL2 DENND2C HSPA12A DAPL1 MIA2 FOXM1 EDEM2 FBXO17 PIR TMEM177 PID1 MIOS CLDND2 CDK5RAP3 KICS2 PHC1 KIF5C RPL35 OLR1 SDC4 DDX11 USP14 GTF2H3 GMDS NXPH4 FZD7 VGLL3 RILPL1 CPLANE1 QTRT2 NCF2 SUGP2 RCAN2 CTAGE6 SETD5 SLC18B1 ANAPC1 SMARCD3 CCN2 NCOA7 PNPO ENTPD3 KLHL29 LGALS7 KIR3DS1 C1QL4 BTF3 ACSF2 PCNX4 ZNF770 COA7 TFAP4 CNPY3 NR2C1 SLCO4C1 PLEKHH2 SMAD9 BBS2 ZNF593 TUB FUS AMHR2 TNFRSF25 ZNF621 MYO19 ISL1 SORL1 NIPAL1 ZNF629 TRMT1 IFRD2 RNASEH1 MSRB2 DET1 NCR3LG1 ZNF777 RPL37 P3H2 TRAM1 SLC38A1 ZC2HC1A FKBP1A GRHL3 MNDA CHCHD2 GLS2 RRP8 HSF4 MSL3 GTF2A1L FERMT1 DUS4L ITPRIP PTPRB LARP6 PPM1M AAAS UPP1 KCNIP3 ZDHHC4 PAWR MMACHC NUP42 ITPA HMGN1 CLDN23 THYN1 OGDHL OSBPL6 PRSS16 AIDA DRG2 CRBN KRABD3 CCDC68 FAM167A FGF11 CASP3 CNTNAP1 DNLZ RGL1 TAF1A SHISA3 TPD52L1 TXNDC16 CALD1 HPS3 PTP4A3 ALOX5AP CHLSN RNF220 RAP1GAP2 IFT46 TACSTD2 PARP8 VPS41 OXCT1 PXMP2 ARL4A FAM3A CMTM4 PRMT3 AUNIP TMEM14B FAM32A SHMT1 ATP5ME LAGE3 VGLL1 OSBPL10 PAXX TRO APOBEC3B TPM2 BCAT1 AKAP7 BEND6 HEATR1 FHL2 CORO2A PC SHANK3 SEH1L SEMA6A DCAF17 C19orf25 AP5M1 HOXB6 ABL1 NUP210 MATR3 SDCCAG8 JADE1 ERMARD GPALPP1 INTS14 DNMT1 MPZL2 SYT12 ARMC10 ZNHIT6 EYA2 MECR MICOS13 PUS1 BLM ZNF320 BBLN COPS7B HAX1 CLDN1 RIOK3 RHOQ KCNC1 FIS1 FAAP20 MPL SCNM1 SLC25A5 CDK4 PPIL6 SMIM8 LEPR CCNDBP1 TARS2 LTO1 LYPLA1 CNOT10 PPP1R35 FAM149A FBN2 MINAR1 MAP2 MTHFD1 HAGHL IRAK4 NIBAN1 PKN1 RIOX2 PLEKHA2 PARVB KRCC1 PABPC1L ZNF202 MYOZ1 DUSP12 PTGES2 PXN MCOLN3 LARP1B RSKR MYL12B ABCF2 PMS2 TMEM52B BTRC GOLIM4 IFT38 PAM16 NUS1 HOMER2 CMTM3 CAMP RPP40 JMJD1C C1QBP MROH2A CDKL3 SLC10A7 CKLF NOP16 RBBP8NL DCPS GFOD1 HEXA ARAP2 LBH BABAM1 SLC5A12 SRI SLC27A6 APTX
Column: 13058_2020_1359_MOESM4_ESM.xlsx-siATF2_MvsT_DownR_genes-Symbol
Caption: To identify genes regulated by ATF**2**  Additional file 4: Supplementary file 2. siATF2 MvsT_DE Genes and Pathway analysis

Genes (24): EED PAPOLA PTEN IGF1R UBR1 ABCC5 NAT1 CXCL8 TUBA3D PIP ALDH3A1 PLD1 TUBB8 FAS NCOA3 CDK8 YES1 CTNNB1 TGFBR3 MET TLE3 GUCY1A1 HIF1A FBXW7
Column: 13058_2020_1359_MOESM5_ESM.xlsx-Drug_targets_Up_after_siATF2-gene
Caption: differentially expressed in TAMRs after siATF2 was assessed by the Drug-Gene interactions database (DGIdb) v**3**  Additional file 5: Supplementary file 3. Drug targets after siATF2 in TAMR

Genes (28): DNMT1 UPP1 ITGAV SHMT1 CDKN2B CRBN PKN1 FKBP1A CCN2 SRI ABL1 FUS PARP3 PTPRB CASP3 MAP2 PTP4A3 BTRC PMS2 NR2C1 CDK4 VEGFA BLM EPHA4 MPL PXN ITPA RPSA
Column: 13058_2020_1359_MOESM5_ESM.xlsx-Drug_targets_down_after_siATF2-gene
Caption: differentially expressed in TAMRs after siATF2 was assessed by the Drug-Gene interactions database (DGIdb) v**3**  Additional file 5: Supplementary file 3. Drug targets after siATF2 in TAMR

Genes (10): PTEN JUNB GREB1 CDK4 NCOA3 GAPDH FOXM1 DNMT1 PGR ABL1
Column: 13058_2020_1359_MOESM1_ESM.docx-0-Gene
Caption: Control: AM4635 were used in our experiments (Thermofisher Scientific, Paisley, UK). Cells (2.5 × **1**)  Additional file 1: Supplementary Table 1. Taqman assays used in the study. Supplementary Table 2. Details of the antibodies used in the study. Supplementary Table 3. The primer sequences used for DNA methylation analysis

Paper: PMC7667764 (part 2 of 2)
